Paper: PMC5353945 (part 1 of 2)
Source: Rummagene, which extracts columns of genes from supplementary tables. Genes are given as human symbols even where the study used another organism, and not in the table's order.

Column: 40478_2017_424_MOESM2_ESM.xlsx-Table_S1-Transcripts_and_network_modules_correlated_with_ALS_motor_neuron_pathology
Genes (53): ACCS ADORA3 ANGPTL2 APOC2 AQP3 ARID5A ATP6V1G1 ATP8A1 CABIN1 CACNB2 CCNJ CD86 CDV3 CIMIP2B FAP HIGD1B IFNA7 IL33R IYD KCTD19 LHFPL3 MIMS2 NELL1 NKX3-1 NLE1 NOBOX OXCT2 PANX1 PDGFRL PIP5K1A PKD2L2 PKP1 PPARA PPARGC1B RASIP1 RBM10 RBMS1 RDX SCAPER SETD4 SETDB1 SFI1 SIGLEC8 SIRT4 SNRK SNX18 SV2C TAF10 TDP1 TSC22D1 ZKSCAN3 ZNF281 ZNF333

Column: 40478_2017_424_MOESM2_ESM.xlsx-Table_S1-Unnamed_1
Genes (390): AATF ABCB10 ACADSB ACER3 ACTN1 ACVR1B ADAM18 ADAT2 AGO3 AKAP1 AKAP6 AKT3 ALLC AMZ2 ANKRD13A ANKRD40 APELA APOC1 APOE APPBP2 ARFGEF3 ARHGEF11 ARHGEF12 ARL5C ARMC8 ARRDC1 ASAP1 ASXL1 ASXL3 ATMIN ATP6V1G1 ATP8A2 B4GALT7 BABAM2 BCAP29 BCL11A BCR BEND4 BEST1 BLVRA BMAL2 BROX C1orf216 C1orf87 CA14 CACNA1D CACNA1G CACNA2D2 CAMK2D CAMSAP1 CAPN10 CAPZA2 CCDC150 CCDC34 CCDC93 CD163 CDC27 CDH10 CEACAM7 CELF4 CEP126 CEP20 CHCHD4 CHD5 CHML CHORDC1 CIAPIN1 CIZ1 CLCN5 CNIH4 COL18A1 COPS8 CRACD CTNNBIP1 CTSG CYB561 CYP2C8 DCAF8 DCUN1D1 DCUN1D4 DDX27 DENND6B DGKG DIS3L2 DNAJC21 DRAXIN DTL DYNC1LI2 DYNC2H1 DYNLRB2 DZANK1 ECHS1 EGLN3 EIF2S2 ELAVL3 EML2 ENDOV EOLA1 EPN3 ERBB3 ETFBKMT ETHE1 EXO5 FAAP20 FAM120AOS FAM135A FAM174B FAM20A FAM227B FANCC FBXL20 FCRL1 FCRL5 FGF13 FGF18 FGGY FILIP1 FUS GAB1 GABBR2 GCAT GDF11 GGA1 GNG4 GON4L GPATCH1 GPR25 GPR26 GRIA4 GSE1 GTF3C2 GUCY1A2 H1-7 HAPLN4 HDAC9 HDX HEATR3 HELZ HIVEP2 HMGB3 HNRNPU HORMAD1 HOXB3 HSD17B10 HTR3B HTRA4 ICOSLG IDE IDS IFI16 INIP INPP5A INPP5F INSR IQCF2 IQGAP2 JAM3 KCNAB1 KCNH2 KCTD9 KIAA0232 KIF5B KLHDC1 KLHL15 KLHL28 KNDC1 KPNB1 LMO3 LONRF1 LONRF3 LRP10 LRRFIP1 LYPD4 LYSET MAGI1 MARF1 MCMBP MDGA2 MDM2 MESP1 METAP1D MISO1 MKNK1 MMP24 MPC2 MPZL1 MPZL3 MRPS11 MRPS14 MRTFA MS4A4A MTHFSD MYL6B MYO1A NAA50 NAPRT NBEA NCKAP1L NDUFA10 NECTIN3 NEURL2 NKAPL NKX2-5 NLRP7 NMRAL1 NMT1 NOM1 NOSIP NPR2 NRIP2 NSFL1C NSG1 NT5C3A OARD1 ODF2L PAK2 PARVB PCDHB3 PCGF2 PDE3B PDE4A PDGFRL PDP2 PDZD8 PEF1 PERP PES1 PGBD4 PGM2L1 PHC1 PIGX PIK3CA PIK3R2 PLA2G12A POC1B POLR1B PPARGC1A PPM1K PPP2R5E PRKCSH PRMT8 PROM1 PRPF39 PRRC2B PRSS2 PSEN2 PSMA2 PSMD4 PSMF1 PTPN4 R3HCC1L RAB26 RAB3C RAI1 RALB RASD1 RBM8A RCHY1 RDH5 RETREG3 RIC3 RIPOR3 RLF RNF138 RPA1 RPA2 RPP25L RPUSD3 RRAD RWDD4 S100A10 SAFB SAMD9L SCAMP1 SDF4 SDHC SEC16B SENP2 SERPINA9 SERTM1 SHISA5 SIAH1 SIRT2 SLAMF8 SLC12A6 SLC35E2B SLC39A7 SLC45A4 SLC6A13 SLMAP SMAD4 SMARCA4 SMIM2 SNX14 SOCS5 SORBS2 SOS1 SPATA21 SPG7 SPRED1 SPRED2 SPRTN SPTBN1 SPTBN4 SRD5A3 SREBF2 SREK1 SRSF11 SSBP2 SSRP1 ST3GAL3 ST6GALNAC5 STARD8 STIM2 STK26 STMN4 STX8 SYN2 SYNE4 SYNGR1 SYT17 TAAR9 TAFA5 TAOK1 TAOK3 TCTN2 TGFB2 THAP8 THBS1 TMEM108 TMEM184A TMEM225 TMEM63C TMTC3 TNFAIP3 TNFRSF11A TOMM22 TOX4 TP53AIP1 TPM3 TPR TPRKB TRIM3 TRIM6 TRIOBP TSC22D1 TSNARE1 TTC19 TTC38 TTC39B TTC5 TTF1 TTLL12 TVP23B TXNL4B UBE2H UBE2W UBR5 UCHL5 URI1 UTP6 VAPA VGLL3 VMA22 VRK3 WAC WDR44 WHR1 WIPF2 WNT5B XKR4 XRCC5 XTBD1 ZBTB17 ZBTB38 ZC2HC1A ZDBF2 ZNF12 ZNF215 ZNF286A ZNF334 ZNF385B ZNF586 ZNF618 ZNF655 ZNF675 ZNF688 ZNF81 ZW10 ZZZ3

Column: 40478_2017_424_MOESM2_ESM.xlsx-Table_S1-Unnamed_2
Genes (213): ABTB1 ADAMTSL3 AGRN AIF1L AJAP1 ALDOB ALOXE3 ANKRD44 AP1G2 APBB1IP ARMH1 ATP8A1 ATP9B BCL2L15 BCORL1 BRSK1 C10orf53 C12orf76 C7orf33 CALML4 CARS1 CASR CCBE1 CCDC88C CCNY CD86 CDX2 CLXN CNPY2 CPXM1 CRCT1 CRYBA4 CRYGS CSH1 CTSW CYP2B6 DDX3X DLGAP3 DOC2B DPF3 DPPA5 DRC5 DUSP15 EDRF1 EFCAB11 EI24 EPB41L4A ERBB2 FAM151A FARP1 FBXL16 FCAMR FCAR FCRLA FETUB FGD2 FH FHL5 FLNB FLRT3 GALK1 GATB GC GDF15 GH2 GPA33 GPR135 GPX7 GRIA1 HLX HNF4A HNRNPM HOXD12 HP1BP3 HRH2 HVCN1 IFIH1 IGFBP2 IL36R ISG20 ITSN1 JAK3 KCNG2 KCTD15 KDELR3 KDM6B KIAA0825 KIR3DL3 KLHDC4 KMT2A LEPROT LRATD2 MAPK14 MAPK1IP1L MAST2 MESD MEX3A MFSD6L MMP26 MTAP MTG2 MYCN MYL12A NHERF2 NKX1-1 NKX2-1 NLGN3 NLRP1 NOX5 NR2E3 NR6A1 NREP NT5DC4 OR13C4 OR2L2 OXT PCBP2 PCDHB16 PDCD1LG2 PDE6B PHOSPHO1 PLA2G2E PLCXD2 PML POLR2L POLRMT PPP1R12C PPP1R3F PPP4R3A PRDM2 PRKDC PSEN1 PSG1 PTAFR PTPN21 PUM2 PWP1 PYHIN1 QSOX2 RAB3B RALGPS1 RBBP9 RBFOX1 RERE RHAG RHBDD1 RHOB RIMS1 RIMS3 RNF207 RPRD1A RRH SAE1 SALL3 SCARA5 SCN2B SCUBE3 SDE2 SERPINH1 SERTAD4 SHANK2 SHB SIRT4 SIX4 SLC38A3 SLC5A4 SMTNL2 SNTG2 SNX12 SNX18 SPATA17 SSTR4 ST8SIA2 STAMBPL1 TEKT5 TEX14 TFDP3 TFE3 THRA THSD4 TJP3 TLN2 TMEM115 TMEM132A TMEM63A TNFSF14 TOX TREML2 TRIM29 U2AF2 UFM1 UGT2B15 UPB1 VAMP3 VGLL1 WDR72 WNK4 WNT7B WWC1 XPO1 YBX3 YY1 ZBTB5 ZC3H7B ZEB1 ZFP90 ZNF296 ZNF491 ZNF503 ZNF555 ZNF85 ZNF875 ZNHIT2

Column: 40478_2017_424_MOESM2_ESM.xlsx-Table_S1-Unnamed_3
Genes (156): A1BG ADAMTS2 AFDN AGR2 ANK3 ANKRD13B ARHGEF4 ARLN BECN1 BEND7 BRSK2 BTBD18 C5orf15 CAPRIN1 CCDC149 CCDC61 CCNB2 CELF2 CEP89 CLDN9 CLPTM1 CUEDC2 CYP19A1 DDB1 DFFA DNAJB9 EFNB1 EIF4B FKBP1A FNBP4 FOSL2 FTCD FUNDC2 GFER GGA1 GINS4 GK GML GNL3L GPX3 GSTO1 HAO2 HEATR6 HNRNPH1 IFNL2 IL2 ING5 ITGA2 JAG1 JPH2 KIAA0319L KIAA2013 KLC4 KLHL29 LAMTOR2 LDB3 LINS1 LIPT1 LNP1 LRATD1 LRP6 LUC7L3 MAGI1 MAGI2 MAML1 MAP9 MAPK3 MAX MEI1 MOGAT3 MTFR1 NCAM1 NCOR1 NFS1 NIN NIT1 NRP2 ONECUT2 OR2F1 OVOL1 PAPOLA PDX1 PER3 PIAS2 PNPO POFUT3 POLR3C PRDM8 PRPSAP1 PSMB6 PSMC4 PSMG2 PSPC1 RAP1GAP RASSF4 RBM26 RBM6 RECQL RIC8B RNF26 RPL26L1 RSBN1L SAR1B SCAPER SCN7A SEC11A SERAC1 SETMAR SGMS1 SMIM8 SMOC2 SMYD1 SNX27 SNX31 SOX30 SPEF2 SPPL2B SRF STARD4 SYNPO TAP2 TBL2 TCTN1 TET2 TIMM10 TMED3 TMEM208 TMEM92 TRA2B TREML4 TRIM24 TSPAN10 TTC38 TUBB UBXN11 ULBP2 UPF3A USP16 USP2 USPL1 UXS1 VAPA VPS13A WDR48 YLPM1 YTHDF1 ZFP36L2 ZFP62 ZFP64 ZMYM3 ZMYM4 ZMYND11 ZNF232 ZNF317 ZNF653 ZSCAN5A

Column: 40478_2017_424_MOESM2_ESM.xlsx-Table_S1-Unnamed_4
Genes (105): ABT1 ADGRF1 ALX4 APOM AQP10 ARHGAP27 ASF1A ATP5PB ATXN7 BACE1 CALN1 CARMIL1 CCDC169 CD36 CDC16 CDIN1 CDK5 CHML CLASP2 CNOT9 CNTRL CXCL13 DEFB123 DENR DEPDC5 DMRTB1 DPY19L2 DRC9 EME1 ENC1 FAXDC2 FKBP15 FOXO1 FSTL4 FUS GAK GALE GDF15 GFI1B GLYCTK GNL1 GTPBP4 HBS1L HNRNPLL HOOK1 IL33 KIAA1217 KIF9 KLF12 LMO3 LRRC7 MPI MPL MSH2 MSI2 MTAP MTO1 MXD3 MYCBP2 NAT14 NGB NINL NUP35 PCDH10 PCNX1 PCTP PDLIM7 PDZD2 PHTF1 PTPDC1 QNG1 RABIF RASL11A RNF144A RTN4IP1 SHANK2 SLC8A1 SMCHD1 SNAPIN SNCB SNX5 SSBP1 SSR3 TADA2A TMEM184A TMEM203 TMEM8B TRDMT1 TRIM13 TSEN15 TSPAN11 UBE2B URB2 VPS50 VSNL1 ZMAT4 ZNF227 ZNF281 ZNF445 ZNF493 ZNF57 ZNF75A ZNF829 ZNF844 ZSCAN30

Column: 40478_2017_424_MOESM2_ESM.xlsx-Table_S1-Unnamed_5
Genes (91): ACTR3 ADHFE1 AKAP19 APAF1 APC ATP1A1 BBX BCLAF1 BMP2K BRD10 BTF3L4 C2 C3orf22 CACNA1A CD244 CENPU CPXCR1 CSNK1G3 CUEDC1 DGKH DYNLRB1 ECE2 EDA EFCAB6 ETFBKMT EVA1C EXOSC1 EXPH5 FLT3LG GATA4 GON4L GPRC5A GRIK2 HAS3 HECW1 HIF3A HNRNPH1 HNRNPM IFNG IFT122 IGFN1 IL17RE IL1R1 INSL5 IRF2BP2 LILRA1 MCM10 MED13L METTL17 MMP1 NOL4L NOLC1 NR5A2 ODR4 P3H1 PDE1A PDLIM5 PHAX PKN2 PLD4 POLR2D POLR2F PPP1R12A PTGIS PXMP4 RASSF4 RBBP4 RGS13 SAYSD1 SCD5 SCIN SEC24D SERBP1 SETD2 SH2D6 SPINK7 SRGAP2 STAG2 STXBP3 TAF10 TAGLN2 TMEM116 TMEM144 TMEM156 TMPRSS12 TTC32 TTLL5 TUBGCP3 UTP14A WNT16 ZNF570

Column: 40478_2017_424_MOESM2_ESM.xlsx-Table_S1-Unnamed_6
Genes (111): ABCA1 ABCG1 ALDH7A1 ALKBH1 ANGPT1 ANP32B ARHGAP12 ARRDC2 B3GNT5 C12orf42 C1orf198 C3AR1 CA12 CACNB2 CAPN3 CARNS1 CAT CCNJ CDC42BPA CEBPB CERS2 CLEC7A CNP CREM CSRNP1 CTNNA3 CXCR4 DAB2 DNAH17 EFS ELK3 EMP1 ESR2 FGFR2 FIBIN FPR1 G0S2 GABRG1 GBP3 GLIPR2 GNB4 GOLIM4 GRM3 HMGN5 HPR IER5 IFI16 IFIT2 ITGAL KANK1 KANK2 KCTD12 LALBA LAPTM5 LPCAT2 LRIG1 MAF MAN2A1 MS4A7 MT1F N4BP3 NCAPH2 NCOR2 NIBAN1 NPAS2 NPL OGFRL1 P2RY12 PIK3R5 PLLP PPP1R37 PREX2 PRKD3 PTMA PTPN13 PTPN14 PTPRC PTTG2 PUM3 RAB13 RC3H1 RCC1L RIN3 RPL12 SEC14L5 SERP2 SFRP2 SIGLEC8 SLAIN1 SLC18B1 SLC4A4 TBCEL TLR7 TLR8 TNFSF9 TRIM14 TRIM22 TRPM3 TTC7A UNC93A VEZF1 VPREB3 WAPL WDR27 ZC3HAV1L ZFP36 ZFTA ZNF333 ZNF710 ZNF732 ZSCAN9

Column: 40478_2017_424_MOESM2_ESM.xlsx-Table_S1-Unnamed_7
Genes (74): ACTR2 AKR7A2 APLP2 ARF6 ARHGEF12 ATP1B4 BRD7 C10orf71 CCT8L2 CEP57 CFAP95 CLEC14A COL4A6 COTL1 CRYGB CYTIP DEFA5 DLX6 EFCAB13 FDCSP FRMD8 FZD10 GABRR3 GAK GALK2 GLCCI1 GPR135 HAVCR2 HSPB7 IQCF5 ITGA1 KCNA6 L1TD1 MATN2 MAU2 MCOLN2 MEIOC MESD MGAT2 MKNK2 MYOZ3 NADK2 NIN OCLN OSM PAG1 PCDHGC4 PCYT1A PIAS2 PIWIL4 PMM2 POF1B PPIG PTPRC RALB RARRES1 SDK1 SIRPB1 SIX2 SLC39A14 SLC9D1 SPTLC1 TCF3 TFF3 THBS2 TLL2 TLR7 TMEM121 TMEM201 TSPAN5 USP37 WDR76 WNT6 ZFP36L1

Column: 40478_2017_424_MOESM2_ESM.xlsx-Table_S1-Unnamed_8
Genes (75): AFG2B ALG6 ARHGEF11 ARMC1 ATP23 ATRX CABP2 CLDN6 COA8 CSF1 CWC22 DEFB132 DELE1 DPY19L4 DUSP1 EPB41L5 ETV3 EVI5L FCAR FOXP2 FUZ GABRG2 GATM GOPC GRIA4 GZMK HNRNPU IMPACT ITPKB ITSN1 KCNK10 KRR1 KRTAP3-3 KRTAP4-4 MBLAC2 MCL1 MFSD12 MPZ MYL10 NF1 NFYB PCBD1 PCED1A PHKA1 PIWIL1 PLPPR3 PMVK PNPLA2 POMT2 POU2F1 PRKG2 PTGS1 RAB18 RABGGTB RECQL5 RNF146 RNF157 SELENOI SIGLEC11 SIKE1 SLCO3A1 SLCO5A1 SMAD9 SOCS6 SRSF3 SUPT6H SYNE2 TANK TTC23 TTC6 TYW3 ULK2 VPS53 ZKSCAN7 ZKSCAN8

Column: 40478_2017_424_MOESM2_ESM.xlsx-Table_S1-Unnamed_9
Genes (71): ADAMDEC1 AGO4 ANKFN1 ARHGAP30 ARHGEF40 ARSG CBX3 CCZ1 CEP76 CFAP91 DCAF4 DNASE1 EIF4G3 ELOVL6 ERBB4 F5 FAM120A FBXL17 FZD9 HBEGF HEXA HMGN1 HNRNPUL2 IFNA10 JARID2 KLHL6 LDLRAP1 LIN7A LRRC39 LSM14B LYPD6B MARCKS MED13L MTF1 NAA60 NKX3-1 OR2B3 PLA2G5 PQBP1 PREP PRPF40A PRSS50 PRTG RANBP2 RHOXF1 RICTOR RNF34 RSKR S100A3 SERPINA6 SLC11A2 SLC20A1 SLC6A11 SP140 SYK TAF9B TBX10 TDG TGOLN2 TIPE3 TMEM174 TMEM255B TMEM63A TNC TNFRSF10C TTN UGP2 VAMP4 ZC3H18 ZNF652 ZNF688

Column: 40478_2017_424_MOESM2_ESM.xlsx-Table_S1-Unnamed_10
Genes (75): ABCB6 ABRAXAS1 ACCS AMBN ANKRD9 APOC2 ARHGAP27 CBFA2T3 CCN4 CD52 CD80 CDKAL1 CDKN1C CFAP46 CNOT9 CNTF CSF2RA DENND2A EPPK1 FAAP100 FAHD1 FBN1 FCAR FIGLA FLT1 FRMD8 GJC2 GLP2R GNLY HELLS HERC4 IKBKB INSM1 IQCN ITPRID1 IYD KATNB1 KCND3 KCNH6 KLRD1 MAN1A2 MBL2 MBP MIER1 MYCN NFYA NHLRC2 NHLRC3 NOTUM NR2F6 PDGFB PML PPP1R11 PRAM1 PRKD2 PTPRC PTPRS RHBDL2 RORA SH2D1A SLC13A3 SLC2A13 SOAT1 STK4 SUSD3 TBC1D20 TCF3 TRIM27 TRIM66 TTLL9 UMPS VN1R4 WNT7A YME1L1 YPEL2

Column: 40478_2017_424_MOESM2_ESM.xlsx-Table_S1-Unnamed_11
Genes (66): AGPAT4 APOB B2M C11orf71 C6orf89 C7orf57 CCNF CDC37L1 CDC5L CDH15 CNTROB CTDSPL CYGB CYP4F8 DDX49 DPYSL4 DTWD2 ENY2 EPS8L1 ETFDH FAM219B FAM53A FOXN4 GPHA2 GUCA1C H2BC11 HECTD4 HS3ST6 INPP4A IWS1 LDAH LRRN4 LYPD8 MAB21L4 MAP3K9 MAVS MSRB2 MTHFD2L NLRP1 NUDT22 PAXX PHF20 PIEZO1 PLIN5 PPOX PRRX2 PRSS3 RABEPK RASL10B RCC1 RIT2 ROBO4 SLC9B2 SPATA21 SRRD ST14 STAU2 STK10 STYK1 SYT7 TMEM176B TSEN34 UBALD2 XRCC6 ZNF233 ZNF484

Column: 40478_2017_424_MOESM2_ESM.xlsx-Table_S1-Unnamed_12
Genes (59): ADNP ALKBH5 ANKAR ASIC5 ASXL2 ATMIN CEP19 CHML CNNM4 CST1 CYP3A4 DHODH DNLZ DOHH DRC11 DYNLT2 ELAVL4 ENTHD1 EPCAM FAM135A FBXL8 FECH FRA10AC1 GARIN5B GLOD5 HK3 ICAM3 IRAG1 ITGB3BP JSRP1 KANSL1 MAU2 MC2R MCM9 MYORG NR2F6 OR10H3 OR5H1 PARL PCP4 PFN4 PINK1 PTGS1 PWWP2B RAB3B RAD51B RBPMS RGL4 SMC1A SNX13 SPMAP1 ST6GALNAC4 SUV39H2 TMC6 TSSK4 TTC5 UBE3B WNT9A ZIC5

Column: 40478_2017_424_MOESM2_ESM.xlsx-Table_S1-Unnamed_13
Genes (66): APOL6 ARGLU1 ARHGAP20 ARK2C CCDC32 CDC42SE2 CHDH CLN6 COL5A1 COMMD6 CRTC2 CUEDC1 DDC DDX28 DICER1 DNAJC21 DSG2 DUSP4 EPCIP EXOSC4 FFAR1 FOXI1 GEMIN2 HAND2 HDGFL3 HIGD1B LAMA2 LCNL1 LTBP4 MAGEB4 MRPL38 MTMR3 MYH2 NEK10 NLE1 NLRP3 NOTCH1 NOXRED1 NPPB NRF1 OBSL1 PER3 PIK3C3 PLXND1 PMEPA1 POFUT2 PPARA PRDM5 PRELID2 RAD52 RNF123 SC5D SETD4 SLC68A1 SNX25 SULT2A1 SYT7 TFIP11 THSD7B TMEM161B TMPRSS3 TNFRSF4 TTC23 WASF2 ZNF333 ZSCAN9

Column: 40478_2017_424_MOESM2_ESM.xlsx-Table_S1-Unnamed_14
Genes (56): ABCB11 ADAMTSL1 ATP6AP2 ATP6V1C2 BNC2 C5orf47 CDH1 CEACAM8 CHAF1B CLIP1 CXCL17 DCST1 DIAPH3 DOHH DRD3 DSCAML1 EDDM3B FNDC7 FRA10AC1 FZD4 GARIN2 HES2 ITGA7 KCNJ10 KLB LMO3 MAP4K4 MC2R MED28 MEX3C MPI NSMCE4A PDCD5 POU5F2 PTCRA RAB40C RAP1A RBM14 SCGN SEC16B SFTPC SLC6A14 SPACA7 SPAG9 SVEP1 TASOR2 TBC1D10A TCP11L2 TMEM234 TMEM39A TOM1L2 TPCN1 WDR35 ZMYND10 ZNF385C ZNF567

Column: 40478_2017_424_MOESM2_ESM.xlsx-Table_S1-Unnamed_15
Genes (60): ACOT11 ARNT BBX BORCS8 C21orf58 C4orf33 C6orf52 CCDC81 CCPG1 CDC6 COL1A1 CYP1A1 DDC DIP2A DRC11 FBXO28 FOSL1 GIGYF2 GPATCH2 GPX5 GRID1 HDAC9 HHIP HLA-DPA1 HMGA2 HNMT IDS IL21R IQCH KLHL27 KRTCAP3 LCN8 LRRC74B MBP MECP2 NCLN NINJ1 P2RX7 PAPOLG PPP2R1B PPP4R3B PVR RBMS2 RHEB RNF215 RNF41 SETX SIK3 SRR SRSF8 SUSD6 TCF3 TEPSIN THRAP3 TM9SF4 UBE2U VPS13B WDR74 ZNF276 ZNF782

Column: 40478_2017_424_MOESM2_ESM.xlsx-Table_S1-Unnamed_16
Genes (61): ADD3 AQP9 ATP11B ATP2B4 BHLHE41 BIN1 CD53 CD72 CDC42EP3 CELF2 CH25H CHD6 DDX54 DGKK DMAC2L DNAJC21 EIPR1 ELMO2 EMP2 ENTR1 EXOSC3 GALNT10 GATAD1 GLCCI1 GNA12 H2AZ2 HIF3A HIPK3 KDM4C LCA5L LRP1 LRP5 LRTM1 MC4R MORN2 MSH4 NAMPT NCALD NCOA2 NFIC PABPC3 PATZ1 PDGFA PGRMC1 PKNOX1 POU2F1 PPP1R12B PRKAR2A RARA RBBP8 RNF24 RREB1 SLC25A37 TAF11 TMED4 TNFRSF25 WTAP ZBTB20 ZNF543 ZNF582 ZNF672

Column: 40478_2017_424_MOESM2_ESM.xlsx-Table_S1-Unnamed_17
Genes (58): ACSM2A AGTR1 BCL11A BIRC5 BLOC1S6 C6orf89 CARD16 CCDC150 CNBD2 DNAH6 DNAJC15 EBLN2 FTCD HGSNAT IL27RA INO80D ITPR3 KCNE1 LEAP2 MTRF1L OR1E1 PCGF1 PHAF1 PHF12 PIGM PIGO PKN2 PLAAT1 PMPCA PRND PRPF40A PTHLH PTK7 RAPGEFL1 RBM10 RBMS1 RSPH14 SH3BP5L SLC30A10 SLC39A3 SLX4IP SNX6 SPG11 SPIRE1 SRSF1 STX19 TADA3 TAF6L TIE1 TMEM38B TRPC3 UBXN2A USP40 VWDE WDR76 YAF2 ZBTB10 ZFHX3

Column: 40478_2017_424_MOESM2_ESM.xlsx-Table_S1-Unnamed_18
Genes (59): AK7 AKAP13 ALMS1 AQP5 ARFGAP2 ARHGEF7 ATP1A4 BCAS4 BCL7A C5orf63 C9 CACNA1C CATSPERT CCDC57 CNTLN COL21A1 COL5A1 DBP DDX11 DOP1B FABP2 FCRL2 FOXH1 GABBR2 HNMT ITPR2 LZTFL1 MOGAT2 MPEG1 MVB12B MYT1L NLRC5 OR12D3 PAX1 PCYT1B PHKG2 PLXDC2 PPP1R11 PTGR1 PYCR1 RAP2B REG4 RUBCN SNTB1 SNX25 SP110 SPACA9 SPTSSA SSR1 TAPT1 TBL1X TCHP TMEM134 TP53 VAC14 WIZ WNT5A ZCCHC10 ZNF574

Column: 40478_2017_424_MOESM2_ESM.xlsx-Table_S1-Unnamed_19
Genes (64): ABCC1 ADO ARL4D C19orf25 CCDC134 CCDC197 CD8A CENPI CFAP68 COL9A2 DNMT3B EEF1A2 FRMD4A FYB1 GHRHR GNGT1 GPKOW GPR15 GRM1 GTPBP1 GTSF1L HGD HTR7 IFI44 IFT81 IGFBP5 IKZF1 IL17RE INTS6 KCNT1 KDM3A KIF13A KIF1A LAMA3 MRPL39 NYX OGA OR3A2 PLIN5 PLK3 PNPLA7 RAB17 RECK RNF8 SCAMP1 SERPINB6 SFI1 SHISA2 SLC17A2 SLC18A1 SMPDL3A SNRPC TACC2 TIGIT TSPAN16 USP3 USP42 VNN1 WDR19 WTAP ZFP90 ZNF224 ZNF362 ZNF865

Column: 40478_2017_424_MOESM2_ESM.xlsx-Table_S1-Unnamed_20
Genes (70): AHRR AKAP9 ANAPC7 BBLN BIRC5 BLK CFLAR CSDC2 CTDSPL CYP11B2 DHCR24 DHRS7C DPAGT1 EFNB2 EGLN1 ERP44 FRRS1L GATA3 GATA6 GMEB2 GRHPR HEXIM2 HLA-DOA HLA-DRB4 IDH3G IGFBP5 IGSF9 ITGB1 LRP5 MCAT METTL17 MROH2A MYO19 MYO5B NCK1 PAFAH1B2 PAG1 PAN2 PCDHB5 PIERCE2 PKLR POLR1F POLR3B PPARGC1B PRUNE1 RBKS RBP5 RCCD1 RFFL RNF141 RSPH3 SHANK2 SLC19A1 SLC25A31 SLC5A9 SLC6A4 SSH3 ST7L TINF2 TMEM9 TONSL TRIM14 TRPV2 UBR3 UGT2B17 USP21 VAMP8 VPREB1 VPS72 ZNF234

Column: 40478_2017_424_MOESM2_ESM.xlsx-Table_S1-Unnamed_21
Genes (60): ABTB1 ADAM30 ADD1 ADGRF4 AREG ARTN B4GALT3 BRAF CBY2 CD6 CDKN2AIP CLIC5 CTBP1 DPY19L4 EDDM3A EDIL3 ENO3 FBP2 GAD1 GATA1 GATAD2A GGNBP2 GPR52 HMCN2 HMGXB4 HTT KRT73 MGAT4A MMD MUC5B MYO1F NAA10 NFRKB NRDE2 OTUD4 OXR1 PHF2 POU2F2 PPARGC1B PPFIA2 PPP1R12B PPP2CB PRSS37 RBFOX3 RPF1 RXFP3 SCN3B SCNN1D SLC6A6 SLC9A1 SORT1 SOX14 THOC6 TMEM106A TMEM121 TMPRSS2 TRPM3 TYMS ZNF132 ZNF44

Column: 40478_2017_424_MOESM2_ESM.xlsx-Table_S1-Unnamed_22
Genes (58): ADAMTS8 AK2 AKT3 ARHGAP1 ATAD3B BACE2 BMP15 BRMS1L CCNL2 CIMAP1B CTXND1 DRG2 DVL2 ECHDC1 EIF4EBP1 ERGIC2 FAM221B FAM3D FBXO9 GID4 INTS10 KCNV1 KDM6A KEL KIAA1958 KIR2DS2 LCK LRIT1 LYST MAL2 MAPK8 MELTF MGAT5B MTHFD1L N4BP2 NPAS2 NR6A1 OSBPL1A PAXBP1 PRMT6 PTP4A3 RNF148 RPA4 SCAI SLC22A23 SLC60A1 TBL1X TBX1 TM4SF5 TNFRSF10B TONSL TTLL5 UBTF UGDH UNC13C ZFPL1 ZNF592 ZSWIM9

Column: 40478_2017_424_MOESM2_ESM.xlsx-Table_S1-Unnamed_23
Genes (67): ACOT8 ADPRM AK4 ARHGAP24 ASB4 BAZ2A BDH1 C2CD4B C3orf70 CACHD1 CARS2 CBLC CCER1 CDH17 CDH26 CDHR5 CLN8 COL27A1 COL2A1 CUL2 DDX21 DHRS1 DPP7 DRAXIN FDX2 GATM H2BC12L HDGFL3 HDHD3 INTS15 IRGM ITGB5 ITGBL1 JRK KDM6A KLHL5 KRABD5 LAT LPCAT3 LRRC8C MAGEA4 MAPRE3 MTBP NCLN NCOA5 NFRKB NFYC NOD1 NRL NRN1 NT5DC3 PERP PPP4R3A PRELP PREX2 PRKN RAB40C RALBP1 SLC13A3 SRGAP2 STC1 TMCO4 UBE2D3 UNC5C VCAN ZFP28 ZNF544

Column: 40478_2017_424_MOESM2_ESM.xlsx-Table_S1-Unnamed_24
Genes (61): ADK ANAPC13 ANK2 ATXN1 BAD CAMK2B CCN4 CEBPE CLDN1 COL11A2 COMMD4 DIS3 DNAI1 DRAM1 FMN1 FUT6 GARIN1B GLYAT GSTM1 GXYLT1 H2BC13 HIP1 HTRA3 KRT8 LMAN2 LRRC15 MAPK8IP1 MIS18BP1 MORN1 N4BP2L1 NCR2 NEK11 NEURL1B NLGN4Y NOBOX NRF1 PARVB PI16 POM121L2 PPP1R26 PPP6C PRR23E RBM26 RUVBL2 SCAMP2 SLAMF6 SPAG16 ST8SIA3 STOM SUSD4 THBS1 TLE4 TOB2 TOP3A TRAM2 TRERF1 TTLL4 UBN2 VSIG2 ZFY ZNF837

Column: 40478_2017_424_MOESM2_ESM.xlsx-Table_S1-Unnamed_25
Genes (54): ATP6V0E1 CBLC CD8B CHM CHRNA4 CLEC12B CLIC5 COL5A2 COXFA4L3 CPEB2 CTBP1 CYP2E1 DENR DHODH DIPK1B DUSP21 EPHA7 ESCO2 FAM110A FEV GPR39 GPR55 GPRC5A GRAPL IL6 ING4 INO80D KCTD5 KIF7 KLHDC7A KPLCE KY LGALS12 LRIG2 MOG MYOZ3 NLRP1 NLRP11 NPFF NR4A1 NXPE1 PAX7 PGAP2 PPP1CB RFX2 SAMD12 SLC6A5 TACR1 TAPBP TMPRSS6 UBE2J2 UBE3C UNC13D ZBTB10

Column: 40478_2017_424_MOESM2_ESM.xlsx-Table_S1-Unnamed_26
Genes (51): ACAP2 ACAT1 AGAP1 AGBL3 ARID5A BAGE C18orf54 C8orf33 COPS8 COQ9 DNAH11 EPG5 EYA4 FAM76B FAR2 GJA5 GNAT2 H2BC17 IQCH KCTD19 LRR1 LYPD6 MDM4 MIPOL1 MIS18A MKLN1 NDRG2 NGEF NSUN3 OR6B1 PHACTR2 PHEX PSMC3IP RHEB RIT1 RNGTT SLC25A45 SMAD2 SSPN STK38 SYNPO2 TBC1D10B TIMM23 TMEM67 TXK UBN2 UNC80 XRCC3 ZNF230 ZNF254 ZNF496

Column: 40478_2017_424_MOESM2_ESM.xlsx-Table_S1-Unnamed_27
Genes (57): APOC1 APOE AQP1 AQP4 ARID2 ARID4B ATP5MC2 ATP8B4 BBOX1 CAMSAP1 CEBPD CEP162 COLGALT1 CPED1 DACT1 DCN DDR2 EDA EDNRB ENTR1 FCGR3B FLNC GLIPR1 GON4L HAUS8 HSPA6 IKZF1 KLF12 LILRA2 LST1 LY75 MAFB MS4A6A NKAIN4 NLRC4 PARP3 PCDHGA9 PGM2 PHTF2 PHYHD1 PMP2 RBBP6 RNASE7 RNF213 ROPN1 SCIN SERPINA3 SLC40A1 SRPX SSH2 THBD TMEM221 TMX1 TYROBP YWHAZ ZNF333 ZNF395

Column: 40478_2017_424_MOESM2_ESM.xlsx-Table_S1-Unnamed_28
Genes (57): ABLIM1 AKAP17A ASPM C2orf68 CBS CFC1B CLEC2B CLPTM1L CRACR2A CRTAP CYP11A1 CYP3A43 DENND2B DIS3 DISP3 FABP6 GNA15 GRM1 HDGFL2 HOPX KCNK7 KIAA1549 MCM3AP MLXIP MOK MTHFR MYOM3 NHLH1 NTRK3 OMD OR2J3 P2RX3 PAQR9 PLEKHG3 PRPF40A RAB23 RASSF7 RTN2 SEC22C SERPINA1 SOFU1 STIMATE STRIP1 TNFRSF25 TOP3B TP53 TRAF3IP3 TRAF7 TRIM46 UBE2I UGGT2 UNC13A USP29 USP51 ZNF107 ZNF516 ZNF546

Column: 40478_2017_424_MOESM2_ESM.xlsx-Table_S1-Unnamed_29
Genes (50): ACVR1B AP1S3 AP2A1 ARHGAP28 ARHGAP39 ATAD3A BCL11B BIK CEP55 CLEC4C DCAF5 DDX18 DDX60 DHRS7 EDN1 EMP1 ERMP1 FANCC GPATCH2L HDLBP HYCC2 IWS1 JARID2 KCNB1 LINGO3 LTBP3 LYNX1 MIMS1 MOBP MRTFA ODF1 PET117 PEX6 PMS1 PTPRH PXDC1 RNF217 SNTG2 SPRING1 SRGAP1 STON2 SUCLG2 SULF2 TAGAP TBC1D9B TMEM67 TRIM14 UBE4B XYLB ZFYVE16

Column: 40478_2017_424_MOESM2_ESM.xlsx-Table_S1-Unnamed_30
Genes (57): ABCA2 ACTMAP AFAP1L2 AGO2 ALOXE3 ATP8B3 ATXN7L3B CALML3 CAPRIN1 CARMIL1 CCDC157 CCNYL1 CDIN1 COLGALT1 CTBP2 DBR1 DCLK2 DDX54 DIPK2B FCRLA GART GLUL GPSM2 HFE HSP90B1 IDNK IFNA7 IL23A KATNAL1 KCNIP2 KLHL25 MRPL57 NFIX OPTC PARVA PAX8 PCGF5 PFKL POU3F3 PSD4 PTPN11 RLN1 SCLY SETD5 SLC16A5 SNCA SNX2 SZRD1 TLE2 TNFSF10 UBE4B WAPL ZCWPW1 ZNF302 ZNF398 ZNF563 ZNF789

Column: 40478_2017_424_MOESM2_ESM.xlsx-Table_S1-Unnamed_31
Genes (63): ACAN ACO1 ADORA3 AMOTL1 ASB4 BARD1 CCDC144A CCL19 CDC14B CHCHD3 CLDN2 COBLL1 COG5 DDX50 DOCK1 DSE EXOC7 FDFT1 FNBP1L GAB1 GALNT10 GCC1 GLIPR1 GPR82 H3C6 HMGN5 HOXD10 JRK LHFPL2 LMBR1 LPAR5 METTL14 METTL5 MS4A15 NMT2 OLR1 OR10A4 PALD1 PARVA PDAP1 PDCD2 PIF1 PPP2R3A PRDM11 RAB39B RFX4 RIN3 SACK1A SLC14A1 SLC24A1 SLC41A2 SOAT1 SPON1 STAT2 TEX36 TJAP1 TMEM63A TMEM67 TNS1 TPCN2 ZBTB25 ZNF117 ZNF430

Column: 40478_2017_424_MOESM2_ESM.xlsx-Table_S1-Unnamed_32
Genes (46): ABHD11 ABI3BP ACVRL1 ADGRF4 ALKBH5 ALPK2 CDK2 CELF1 COL4A4 COQ8A CRTC3 DCAF6 DLG1 DNAJC10 ENDOV F10 GALP HTR2C HTR6 IKBIP KAT5 LRRC63 MMRN2 NEK8 PANX1 PAPPA2 PIANP PPIH PPP2R2C PRMT2IP PUS10 RGS19 RNASEH2A SEMA6A SF3B2 SLC38A1 SLC44A5 TMC8 TMEM47 TMTC1 TUG1 UBE2H VWA1 YME1L1 ZNF292 ZSWIM7

Column: 40478_2017_424_MOESM2_ESM.xlsx-Table_S1-Unnamed_33
Genes (45): AIP AVPR1A C6orf15 CADPS CCDC181 CNTNAP5 DDIT4 DDX11 DPPA4 FAM120A FIBIN FOXA3 GLDN GPR26 GPR84 GRIN3A IL17RB KIAA1671 KIF17 KRI1 LRRC56 MAP3K13 MET METAP2 MYO1D NIBAN3 NKX3-2 NUP62 NXPH3 OTP PABPC4L PAPOLA PDZD2 PNPLA5 PPM1D PRPF3 RHBDD1 SGO1 TBC1D28 TINAG TSPAN17 WHRN ZBTB37 ZBTB40 ZNF569

Column: 40478_2017_424_MOESM2_ESM.xlsx-Table_S1-Unnamed_34
Genes (44): ALOX15B ATF6 CABIN1 CDK1 CGGBP1 CHST9 CIMIP2B DHRS7 DYRK3 ECI1 EDIL3 FRYL G2E3 IL15RA LATS2 LHFPL6 MTHFR NANOG NASP NAV2 OPRD1 PBXIP1 PHC1 PIK3R5 PORCN PRX SEZ6L2 SIN3A SLC29A4 SSBP1 ST8SIA4 SYNPO2L TACC1 TFAP4 TIMM44 TIMP2 TMEM229B TMPO TNFRSF9 USP21 YAP1 ZBTB46 ZNF277 ZNF654

Column: 40478_2017_424_MOESM2_ESM.xlsx-Table_S1-Unnamed_35
Genes (52): AAK1 ABCB1 ADAMTS17 ADAMTS3 ALPK1 ARID3A B4GAT1 CCNT2 CD27 CHAF1A CLPB CNOT3 DCAF17 DLL4 DMD DYNC1H1 EGFR ESRRA FBXW4 FCRL2 GATC GRK6 GRM8 GTPBP3 KCMF1 KMT2C LMAN2 NDUFA10 NSD2 NYAP2 PDLIM5 PGPEP1 PI4K2A PLCD1 PPHLN1 RAB35 RAB5A RARG RAX2 RECQL4 SLAIN2 SLC25A35 SLC6A15 SOX9 STK11IP TNFSF13B YBEY ZBED3 ZDHHC21 ZDHHC3 ZIC1 ZNF678

Column: 40478_2017_424_MOESM2_ESM.xlsx-Table_S1-Unnamed_36
Genes (51): ACSL5 AMMECR1 ARAP1 ARL3 ATP2A3 ATXN7L2 CAPN6 CCDC169 CDC42EP5 CDC45 CLDN18 EFCC1 EPB42 EPHB1 EVI5L FARSA FKBP14 FNDC10 GINM1 GNG4 H2BC3 IL18 KIF26A LRRCC1 MACROH2A2 MAPK4 MEN1 MYEOV MYO7B MYO9B NAPRT NPW NXPE4 OCLN OGFOD2 PALMD PCDH18 PIK3CG PIN4 PKP1 PTGES QTRT1 RGS12 RUFY2 SCLT1 SDSL SUMO3 TJP1 TRIB2 ZNF71 ZNF771

Column: 40478_2017_424_MOESM2_ESM.xlsx-Table_S1-Unnamed_37
Genes (53): ADAMTS5 ANGPTL2 ARHGEF39 ASPH BAZ2A C16orf46 C18orf21 CCNK CFAP157 CSN3 CSNK1G1 DIRAS3 ERCC6 FKBP5 GALNT13 HAPLN1 HEATR1 HLA-DQA1 IFNA1 LAMA2 LCAT LCMT2 LPCAT4 LRATD2 LRFN1 LYSMD1 MAML3 MICALL2 NOSTRIN NUB1 PARD3 PATE1 PATL2 PDE6C PDLIM4 RANBP9 RASIP1 RNF212 RNF25 RRAS2 RUNX3 SLC6A2 SMC1A SMDT1 SPATA3 SRA1 STEAP3 SUSD2 TFAM TMEM127 VIRMA ZNF627 ZNF81

Column: 40478_2017_424_MOESM2_ESM.xlsx-Table_S1-Unnamed_38
Genes (42): ANKRD37 ANTXR1 BIRC3 CST9 CTSE ERO1A FBXL14 FBXL6 FOXA2 FTSJ1 GALNT5 IVD KALRN KCNIP3 LRP12 LSM11 MIDN NEK6 NF1 NSFL1C OAS2 ODF4 PABIR1 PACRGL PSMB3 REL RTBDN SAP30BP SLC19A3 SLC5A6 TBC1D8B TLR10 TM9SF3 TMC7 TMEM53 TMPRSS2 TPGS2 TUBD1 UBQLN3 WWOX ZNF331 ZNF596

Column: 40478_2017_424_MOESM2_ESM.xlsx-Table_S1-Unnamed_39
Genes (50): ABHD17B ACACB AKT2 ARHGAP11A ATP2A3 B3GNT6 BRPF1 CELSR1 CEP104 CHKA CPM DGKZ DNASE1 F7 FAT3 GLRA3 HSPA12A HTT IQCH ITGA2B LTBP4 LTV1 MCCC2 MGAT4D NEO1 NRXN1 NUDT10 OR2M4 PDGFB PNP PPIL2 PRKD2 PRRC2A PSENEN PWP2 RAB27A RNF213 RPL39L SACK1A SAMD9L SDF4 SLC11A1 SRARP TLE6 TMC8 TPPP TULP3 USH1C USP49 ZSWIM1

Column: 40478_2017_424_MOESM2_ESM.xlsx-Table_S1-Unnamed_40
Genes (49): ALDH5A1 ANXA11 ARHGEF12 CA5B CDADC1 CEP164 CLMN CSNK1A1 CYP19A1 DHH DMRT3 EPS15L1 EXOC6 FAM181B FLI1 FRMD4A GALNT18 IL2RA KALRN KMT2D LRRC3 MAGEB3 MAP3K20 MDFIC MICALL1 MLF1 NANOS3 OPA1 PDE4A PDE7B PDGFRA PKN1 PSKH2 PTN RFTN2 SAXO1 SCARA3 SELENBP1 SLC33A1 SMURF2 ST3GAL2 TEAD1 TJAP1 TMEM196 TNP2 TRDN TRIM26 TSPAN6 ZNF709

Column: 40478_2017_424_MOESM2_ESM.xlsx-Table_S1-Unnamed_41
Genes (38): ARMH3 BACH1 CENPC CLDN15 CTBP1 CWF19L2 CX3CL1 DXO EPS8L1 ETNPPL GPALPP1 GRIN1 IFIT3 IGF2BP1 ITGB5 KLRB1 NEK8 NFKBIZ NXPH2 OLFML2A PCK2 PFKFB1 PHF21A PPIL4 PRSS35 RBM15 RNASEH2B SAP30L SDCCAG8 SNX1 SRC STAM2 SUN1 SYNCRIP TMEM121B TSSC4 UQCC1 ZNF367

Column: 40478_2017_424_MOESM2_ESM.xlsx-Table_S1-Unnamed_42
Genes (39): ADH4 ANKRD13C CBX5 CD79A CLDN19 CTCFL CYCS CYP2J2 DIPK1C DNAI4 EHD4 FERMT1 GSTT1 HAAO HLF LOX MAMLD1 MAU2 MED14 MRPL55 NCOA6 NFKBID NR4A3 NRAP PAWR PKDCC PML POLH PTPRF RNASET2 RPL7 RRS1 SLC13A3 SLC44A5 SLURP1 TBL2 TEK VAV3 XIAP

Column: 40478_2017_424_MOESM2_ESM.xlsx-Table_S1-Unnamed_43
Genes (43): ADORA3 ANKEF1 C1orf52 CAPN15 CCDC82 CD44 CDK19 CEP290 CISH CNKSR2 COL22A1 CP DAPL1 GFRA4 IFT81 IKZF5 JAK2 KCNJ8 LARP1 LMAN1 LRRC46 MACROH2A1 MARCKS MATK MIP MS4A6A NREP POFUT1 RAD51B RANBP10 RBM15 SCGB2A2 SEMA3A SLC27A3 SLC2A10 SLFN5 SP140L STK3 TGFB2 TRIM25 TTLL5 UGGT1 VPS8

Column: 40478_2017_424_MOESM2_ESM.xlsx-Table_S1-Unnamed_44
Genes (48): ABCC10 ABI2 AJAP1 AJUBA ARPP21 ASTN2 BMF CARD11 CDV3 CFDP1 CHD1L CNNM2 CROT DDAH1 DONSON DSEL EMC9 FANK1 FNIP2 GCLM HTN3 ITGB8 KLF7 LYSMD4 LYZL6 MPHOSPH9 NXT1 OXSR1 P4HA2 PCDHB13 PLXDC1 PPL RAB23 RMND5B SLAMF1 SLC5A12 SNIP1 SP140L SRGAP3 STX6 TERF2 TOR1AIP2 TOR4A VCPIP1 ZFP1 ZNF180 ZNF384 ZNF395

Column: 40478_2017_424_MOESM2_ESM.xlsx-Table_S1-Unnamed_45
Genes (46): ACTR3B AHCYL2 BNIP2 BTG3 C14orf180 CCDC97 COX8C DDN DNAJC3 GABPB2 GANC HLA-DQB1 HOXD9 IGF1R IGFBPL1 LCK MKX MUC3B NDST2 NFIB NSD1 ODAM PARVA PLRG1 RFX6 RNF40 RPH3AL RPS6KA6 SAV1 SH3GL3 SLC52A2 SLMAP SPRR1A SPSB2 STX3 SURF2 SUV39H2 TLL1 TMEM220 TMEM98 TRAF6 TRIM31 WDR1 ZNF160 ZNF506 ZNF703

Column: 40478_2017_424_MOESM2_ESM.xlsx-Table_S1-Unnamed_46
Genes (35): ACY1 ARHGEF28 ATN1 CFLAR CHST1 CRYGC DDIAS DRD2 DUSP3 EIF4B EPN1 FGD6 FNBP4 HRH4 IKBKE IL19 IQCK KASH5 KDM5B MFGE8 MRPL20 NADSYN1 NTRK3 POC1A PROSER2 PRPF38A PTPN13 RAB8B SERPINE1 SLC25A42 SLC26A2 SLC3A1 SNTB2 TDP1 ZNF236

Column: 40478_2017_424_MOESM2_ESM.xlsx-Table_S1-Unnamed_47
Genes (34): ABCF2 AP2A1 ARSA CFAP92 CNOT4 COG7 COL11A2 CORIN DHCR7 DNASE2B FOXK1 HS3ST3A1 ICA1 KIR3DL1 KRT6A LRGUK LRRC72 LTBP3 MC1R MCM6 NDUFAF8 NSRP1 OTUD7B PDSS1 RSBN1 SACK1F SAMHD1 SEC11A SLC25A40 SLC60A2 TICRR TRAF3IP2 YTHDC2 ZSCAN1
